Paper: PMC7686742
Gene lists read by software from the paper's tables and supplementary files (Rummagene). Names were converted to human gene symbols, whatever the organism studied; row order is not kept.

Column: 12864_2020_7235_MOESM3_ESM.xlsx-DEGs_PP1vs_PreP_Result-Symbols
Caption: PP2, and these belonged to cholesterol homeostasis and the acyl chain remodeling pathway (Fig. **3**)  Additional file 3
Genes (1839): UQCRC1, SIGLEC11, GIMAP5, MYOZ2, MT-CO1, CIDEA, PDLIM5, CYCS, CEMIP, THRB, KIR2DS1, CKAP2L, GGT7, DLG4, NIPSNAP1, THEM4, PPDPFL, COCH, RNASE2, VILL, MYH7, IGSF10, PNPLA2, CFAP69, SHC2, TENM4, SH3PXD2B, CCL2, SLC4A1, CLCNKA, CCR1, LRIT3, SPESP1, RIBC1, APOL3, ASB10, BCL2L14, SELE, DDIT4L, NOCT, LHCGR, MAP3K7CL, SFRP4, XPNPEP2, MBP, TCAP, ACTN2, BIN1, CAMK2A, HS3ST3B1, SPAG5, TIMP4, HMX1, TMEM38A, ABRACL, PDPN, EREG, KCNB2, ITGB6, MYOZ3, CKMT2, SYT12, ETNPPL, UNC5A, RNF180, FMO1, S100A9, PEMT, ASB16, BDH1, ADAMTS17, TGFB1, MIS18BP1, RGS16, GOT1L1, MT-ND6, LYPD3, AGTR2, LINGO1, ABHD11, PHF21B, DDC, SORCS2, ADAMTS3, ACACA, ANLN, PTCH2, PCLAF, DRP2, HAS2, EMILIN1, NRP2, HDAC9, CD27, MYL6B, SREBF1, MROH2B, CGNL1, RAB42, TNFRSF12A, ANKRD1, CYC1, ACAT1, TXLNB, GLYAT, EPHX4, MAPK13, GPR68, NKG7, IGFBP4, MYBPC2, ATP9A, USP2, TMEM132E, FBXO40, EXO1, BTBD19, SASH3, CACNA2D2, FSBP, CASQ1, CD96, CENPF, TREML1, SEMA3D, NRCAM, LRTM2, CSMD2, HS3ST6, PGD, CHAF1A, AQP9, BNIPL, PITX3, ASPM, C1QTNF3, NEDD4, NEB, ADGRG5, PTPRF, CHRNA1, CDCA2, PCK2, TMUB1, ADAMTS10, BHLHE41, CTXN3, FITM2, DOK5, TBPL2, IL17RE, CGA, FFAR4, VWA2, KCNJ12, MGST1, AQP11, AMACR, EXOC3L2, CD19, EN2, CLSTN3, ACRBP, MATCAP1, IGF1, ACER2, DEPDC1B, ATP1B4, GINS2, PPP1R14C, FBXO10, TMEM232, CD3G, CLEC4D, CAPN6, HAS1, TEKT2, CROCC2, STYXL1, CHAC1, SELP, TGFB3, RPL3L, CFI, FILIP1, LPXN, IDH3B, SGIP1, PPARGC1B, ADIPOR2, EPYC, C2, NEXN, NDUFAB1, GSTA4, SMPDL3A, KIRREL3, TCF19, CCDC69, SALL2, SSR4, S1PR3, FYB1, SNED1, BMP2, CACNA1G, CCNB2, PKIA, FBLN1, NCF4, ENOX1, PVRIG, PSTPIP2, CPZ, ACTA1, BGN, PIMREG, MAGEL2, FGD2, SOX9, MRS2, RASSF4, PLPP2, KIF20A, SCAMP5, EGR2, NDUFS1, CLCN1, ECM1, ATF5, DAB1, TM4SF18, BPI, PKLR, SCNN1A, TFEC, PIM1, AKT2, SPIB, FKBP7, FDFT1, SLC11A1, GZMM, CRYZ, CLEC4E, ALPK2, LOXL4, COXFA4, KLHL38, PCCA, BCAT1, CA4, PGLYRP2, CCNB1, KIF2C, SEMA6C, ARSJ, SLC7A4, HNF4A, BEX2, TMEM144, MTUS2, LRRC66, EPB41, XRCC3, NEFH, TMEM150B, UNC5C, OXCT1, SPATA6L, CES4A, PODN, MAP3K8, HCK, TOP2A, APOA1, ADAMDEC1, MT-CO3, CRABP1, SFTPA1, ADAMTS4, STK17B, ARPP21, SVEP1, SLC16A1, PJVK, ANPEP, CDKN3, KCNK6, LCN2, MT-CO2, PLA2G4D, SFRP2, TIPE2, BCAT2, HIPK2, DIO3, FCGRT, MMP25, CALB1, HSPA9, IGSF6, RERGL, ABL2, DIAPH3, ANKRD23, FBP2, SGO1, MCCC2, ADAM32, SLC7A10, PDE7A, RASGRF1, P2RY6, ASPH, NFAM1, MPC2, TNFAIP6, PACSIN3, SLC25A36, SYNPO2, TEX26, RUMY1, SPRY3, LY6D, KRT19, GXYLT2, RETSAT, TUBB3, KCNQ5, CISH, BUB1, NAPSA, PLVAP, KIF18B, GSTA1, ACTG2, SH2D2A, GABRE, CPNE5, ZSWIM2, PRR11, HP, NDUFS4, ARHGAP28, SCML4, EML6, PSD4, RIMKLA, RBM38, KBTBD13, P4HA2, VAV3, NEURL2, ALDH1L1, FOXC2, SLC24A3, GPT, IGFN1, MARCHF1, CPNE2, STEAP1, GALNT5, COX7A2, BCKDHA, ISLR2, DECR1, STS, FBLIM1, TCEAL9, COL5A1, YJEFN3, ARHGAP30, ADRA2A, MLEC, AUH, ABCA1, DLD, JPH1, MAB21L4, KLHL4, CLEC4F, TRIM63, KCNE4, C5AR1, SLITRK4, PCYOX1L, ABHD17C, CFAP206, AGPAT2, RBM24, GDF11, KLF15, GBE1, UBASH3B, SPATC1L, MMP2, MLIP, SYPL2, SORD, HSD17B12, CCKAR, TSHR, CYTH4, DHRS3, ADIG, DPF3, DTX4, S100B, NT5DC1, LHX2, ESPL1, KCNA5, PI16, CAND2, SNAI3, LHFPL2, SRL, MCCC1, CDKN1C, ATP1A2, ANKEF1, PTH2R, SVIL, SRPX, SERPING1, TEX12, R3HDML, FKBP10, SMAD9, VMP1, HMOX1, PROZ, PDGFRA, CALHM6, PIK3R5, PYGM, EVI2A, CD53, CACNA2D4, MSMO1, CALN1, SLC39A14, NDUFS6, MYOM1, RASL10A, CLDN7, STING1, PKDCC, PACRG, SHC3, KCNK12, PDK4, PIK3R1, TMEM120A, MYMK, GALNT6, CAMK2B, SEMA4A, PTGER2, DUSP26, CXCR6, MAGED4B, SLC6A17, CD5L, IDI1, CKB, CAMK1G, C7, PPP1R15A, DHCR24, C1QB, PDIA5, HSPB6, AACS, PTGS2, GMPR, PRF1, SGCA, HCLS1, GRHL1, TAF7L, PDXP, EPHA10, CDC6, POU2F3, GPR63, ADORA2B, PKP2, ADAMTS8, MMP15, ZNF536, CIDEC, SELL, STAC2, IGFALS, ECHDC2, NRG2, COL11A2, PPEF1, MYO18B, MYBPC1, TTK, HOGA1, ABCA6, ADHFE1, ASPHD2, TPM1, THEMIS2, CXCL14, ECRG4, EYA2, GPAT2, HHLA2, GDF5, CA6, CFP, CD55, PARM1, CDK1, PCBD1, CSDC2, ROPN1L, SCHIP1, NOL3, PERM1, S100A1, PYY, SLC25A13, LRRC14B, ARVCF, KCNK4, SHCBP1, GPR176, ADAMTS1, SLAMF7, WDR86, ASF1B, CD68, NRL, ENHO, PTPDC1, UQCC1, MT-ATP8, PLEKHG2, SLC22A23, SACK1H, APOBEC2, ATP23, THSD1, KLRK1, GSTM2, DNAI2, KRT23, DRC12, ADCYAP1, COTL1, ARHGAP9, PARVB, ETFA, ECHS1, IL17B, BAIAP2L1, LAT2, KRT78, SEZ6L2, ACSM2B, HAGHL, PCK1, DES, KCTD8, PRKCQ, DDT, CDCA5, C1S, TOR2A, TKT, HRC, ATF3, DOK4, CD86, SLC45A4, HMGB3, QPRT, SLC6A12, PARVG, P3H4, PLEKHA6, SGCG, SMOC1, ACE2, LARGE2, CCR6, PEBP1, TNNT3, GOLGA7B, CLSPN, UNC45B, FZD2, ZDHHC2, PTK7, THEM6, NKX3-2, PLPBP, LCP2, HMGCS1, MB, TNK1, DYNC1I1, BACE2, GPR65, PLOD1, RTN2, CDNF, PDE4D, SAPCD1, THRSP, LUM, POU3F1, KCNK1, NDUFA12, KCND1, PARP3, TACSTD2, MAPK8IP2, THBS3, RAPSN, SIGLEC15, ASB9, AMIGO2, GNAZ, RDH8, GPAT3, DPYSL3, CREG2, ACP5, MPV17L, PSAT1, MCEE, COX6A1, TREM1, FHL3, CD8B, CHST1, ECEL1, PSTPIP1, MND1, ROR2, LCNL1, KLKB1, PLXNC1, SLA, DOCK2, COLEC12, SOWAHD, VIL1, ALB, SYNPO2L, PDE7B, MLC1, PRAP1, EHHADH, PPFIA2, ANK1, SCUBE1, SPP2, PSPH, SYTL1, UGT2A1, HHATL, NR4A2, CKM, CPT1A, FXYD2, PCP4L1, CDC42EP5, RAB19, SYNPO, MTFR2, ANKRD35, CDCA3, RGS18, GNAT1, TUBA3E, ACADSB, CERCAM, ALDH6A1, FFAR3, ELOVL6, CBR4, PPM1J, CTSW, TMEM266, PYROXD2, MUSTN1, RPRML, SCN3A, CAPN3, ABLIM2, RIC3, ERICH5, VCAN, ISM1, HTR2A, SUCLG1, SAG, ATP1A4, PCYT2, ACSM1, DHCR7, IER5L, EHF, KCNMA1, OLFML2B, MARCKSL1, PDE4C, SPEG, MT1E, ARHGAP11A, CRLF1, GCM2, CTBS, P4HA3, CFAP74, PDE1B, FGF11, ACSL1, CCNA2, RCN3, ADPRHL1, IKBKE, CTSS, MYOZ1, MPC1, PGF, SHD, SYT17, GSTT2, GSTM1, ADAMTS13, RHEX, SLC2A10, CYP4V2, PLTP, SMTNL1, MYH8, SLC8A1, RSPH14, HINT1, ANGPTL4, EEF1A2, ADAMTS16, GPC1, VDAC2, MYF6, CXCL2, CD14, ATP13A3, KCNA3, HPD, PCOLCE, CPM, EXTL1, DPYS, ST6GALNAC4, SLC43A3, DUSP5, PIR, ALDH4A1, NDUFAF5, FAM221B, NTRK2, LGR5, ASB5, ETFDH, PDE4DIP, B3GNT7, P2RY1, NDUFA6, SERPINF1, PLA2G4F, TUBA4A, GPD1, LIX1, PHOSPHO1, ANKRD22, SYK, MKI67, ANGPT4, DNAH2, GPR157, SYNDIG1, ATCAY, PAK6, RUNX1, CKMT1A, RPGR, GLT1D1, PRKAR2B, ACACB, POU2F2, CD79A, HOOK2, GPR132, ITGA6, IRX3, TEX35, PLA2G2A, ACMSD, PTTG1, OSR1, MYH7B, COL27A1, ACLY, CAT, ADAMTS6, PLCH2, C5AR2, WAS, MPP1, SLC25A1, RENBP, SLC46A2, TNNT1, TPPP2, KCNJ11, MYOM3, CMYA5, ADAM19, SUSD2, ACAT2, BCL3, MTERF2, HJURP, ABHD5, THBS1, MVD, CYTIP, PRR5, NXN, EBP, DUSP2, ALDH7A1, PHF19, B3GNT6, NYX, NLRP3, PLAUR, FOSL2, GYPC, UCP2, CAMSAP3, LRATD1, NOX4, XIRP2, RUBCNL, TST, OSM, SYNJ2, RNASE6, SAMHD1, ELOVL5, TYROBP, KCTD12, EVPL, LMNB1, CLU, CHI3L1, ZPBP, MT-ND5, FGF1, DCHS2, SLC25A3, OLR1, GTF2A1L, DMAC2L, ABCG4, TRPM2, NDUFAF7, PENK, CKAP2, GPM6B, EMILIN3, MT-CYB, TREM2, VSTM2L, GSTT1, ACOT2, FOSL1, RPL22L1, TUBA8, WT1, WSCD2, C1QTNF6, ZIC2, ODAD4, TM7SF2, SLC44A3, STEAP2, ANK3, UQCR10, KLK10, FOXM1, TNC, C1QC, FAM216B, NRAP, CA10, ARL11, KIF14, L2HGDH, ANXA8L1, BSN, PTGFRN, NDC80, LHFPL5, SAMD12, KLHL33, FYB2, BCKDHB, PNCK, PFN2, SLC25A17, NFKBIZ, FLNC, PAPLN, GHITM, CORO6, CSRP2, CBS, TMPRSS6, ELP6, MEIS3, KCNIP2, PDCD1, FCGR1A, CPVL, PRDX3, PRRT4, CD3D, HBM, VGLL2, LRRC32, GPX7, DDAH1, DEF6, NHERF4, HGF, IZUMO4, ASAP1, RASGRP4, UQCRB, TNFSF8, LRRC39, SCN3B, ARHGEF37, ITGAM, CCDC102B, NCAM1, TCAIM, TIFAB, SLC45A1, NABP1, AIF1, ADRB3, HRH2, NCKAP1L, LOXL3, TSPAN32, TNNI2, LSMEM1, TNMD, SLC38A5, PRR7, SLC2A1, ACAA2, PTGS1, WFIKKN2, MAOB, COX5A, OPRD1, NEURL1, PC, VAV1, GMFG, MXD3, KCNAB1, CHKA, MYL3, MYO5B, MACC1, DAGLA, HORMAD2, NKD1, CLEC12A, ENPEP, RNF183, DEPDC7, SH2D1A, GPR37L1, CDH11, SPATA18, KGD4, UNC79, NDUFB8, BATF, DENND1C, MMUT, RAC3, PPP2R2C, KLHDC8B, NR1I2, EGR3, TBC1D16, HES7, PITX1, RTN4R, LBP, PITX2, CYB5A, CRABP2, ETFRF1, SH2D7, PPP1R27, AZGP1, IDH2, ADCY2, SFRP1, GADL1, IL17REL, STAC3, SLIT1, ORM1, SH2D5, ROR1, GIMAP7, CCL21, PTN, PRKCZ, ATP5F1C, PLAU, IL1RN, HCST, CYP2B6, SLC6A2, MYL11, SEMA3A, PDP2, SCUBE2, FCRL1, LPL, KLK13, TLR2, TEAD4, PTGFR, F12, PBLD, SCARF2, LAMP3, KIF1A, SELENBP1, FABP3, CYGB, TMOD4, DRC11L, TEKT3, PRSS50, SPTB, TAGLN3, HSD17B10, MSLN, GIMAP4, SH3GL2, GRHPR, CIB4, GDA, SPINK6, CASQ2, CELSR2, HABP4, FAM78B, TBC1D21, ARSI, MYO1F, ARSL, PTPRO, GPAM, HS3ST3A1, RAB3B, KIF21A, SLCO2A1, IQSEC1, CSRP3, DMPK, GGT1, STYK1, SNCG, BHLHA15, OAZ3, KBTBD12, POLR3K, SHMT1, SLC10A1, TMEM37, LY9, COL1A1, CCDC89, HELLS, MME, TTR, NXPH3, DRD2, PCCB, CAP2, CD28, CDT1, AURKB, UPK1A, FMO3, UQCRFS1, SLC16A3, NDUFS7, NAP1L5, TAGLN, CD3E, PPIF, ITGB1BP2, CA5B, PTPRN2, SALL4, C1RL, TGM5, PLEKHG4, RHBG, PLOD2, HACD2, CEP55, TTYH3, NOG, CYP1B1, ATP1A3, PLXDC2, PLS1, CLEC10A, TKTL1, COMP, TYW1, MYH6, TALDO1, KRT80, GCAT, FLRT1, GLP1R, LDHB, BCL11A, JSRP1, HLCS, KRT79, PPM1K, MCRIP2, GLIPR1, TGM3, PDE6G, PHEX, ABCB8, RBM20, CCL8, PLK3, FMOD, DPEP2, VWA7, SCN2A, AMMECR1, ASZ1, SLC2A4, ADGRF1, HK2, TACC3, CDC20, NR4A1, NRN1, COL5A3, UQCRQ, FAM53B, SLC35G6, SCG2, PDE6A, KRT4, YIPF7, CRYM, FBLN7, PDLIM3, GNB3, ABCG5, MORN5, KCNT1, ORAI3, C3, TRH, ANKRD33B, BRI3BP, IL10, TBX10, SLC22A3, CCDC3, RAET1G, NLGN1, CXCR3, SGK2, P2RY11, PYCARD, SYT3, NR4A3, NDUFB3, EPOR, GCSH, ABHD15, G6PC1, ECHDC1, SOCS3, E2F8, GRIK4, MFAP2, ME1, FZD1, SCRN1, BDKRB2, ABO, KCTD17, FA2H, NUDT14, FGF18, RAD54L, CAVIN4, SPATA6, COL3A1, PTX3, EXOC1L, ASB12, SAMD11, FAM20A, SLC13A5, ORAI2, CHMP4C, PGLYRP1, G6PD, KLK9, ENO3, PELI3, HCN4, LDHA, UNC93A, BUB1B, PPIP5K1, SNX20, PLCB2, PHLDB3, SFXN1, TNFRSF11B, KCNC3, COL1A2, GRIA1, GPR171, LMOD3, MPEG1, HBQ1, MAFA, SLC7A7, ENTPD2, SLC16A7, YWHAG, P2RY2, KCNK9, ATP12A, AQP2, FASN, BFSP1, CDCA8, DIPK1A, GRXCR2, LRRC4C, FAM78A, NLRP1, EXD1, SLC26A8, SLC7A5, EFEMP2, PAPPA2, COBL, CACNA1S, CPT1C, CHCHD10, SMTNL2, ADIRF, CST7, S100G, ZNF300, TMEM60, GLIS3, CFHR5, CIBAR2, MYH15, ATP5MC3, MMP11, PRRX2, PDZD4, ECH1, ZNF280A, MS4A8, LGMN, LCK, SLC25A4, RGCC, MLXIPL, SNAPC5, CD5, GDPD2, RBFOX1, CACNB1, MAPK8IP1, DPP10, TENT5B, SBNO2, MEX3A, UBE2C, USP13, PCLO, ABCG8, GPR35, ALDH8A1, ILDR1, MDH2, TLDC2, SLCO4A1, OGDH, CLEC7A, HAGH, GYS2, ARMCX2, NRG1, DNAAF1, HIF1A, FLRT3, CCNA1, DOK2, SLC7A14, CMKLR1, EPHB2, IRF4, POLM, TROAP, PEX19, DTNA, DBNDD2, UQCRC2, PAX8, CD8A, CASTOR2, NEXMIF, SNAI1, EPB41L4B, SIRPB2, MYOM2, PDLIM4, PKIB, KIFC1, SH3BGR, PRC1, SHF, MYH1, ALPK3, SCN1B, HOXA10, RACGAP1, BIN2, NLRP12, TDRP, CD163, KRABD3, P2RX6, RNF175, CD48, IL18RAP, MGARP, CCL19, KCNN2, LYNX1, SLC26A7, ARNT2, S100A12, LRRC25, FKBP11, NUSAP1, ARID5A, PDE3B, CLDND2, MRAS, SLC5A9, RSPH6A, BIRC5, SELENOM, HMCN2, CREM, TTC9B, OLFM1, SPATA25, DBT, EFEMP1, PRR5L, NDUFV1, SLC30A2, SEPTIN1, CYP1A1, CD84, AMN, IFI30, TSKS, NGFR, MT-ND4L, RGS7BP, CA14, H2BC8, LYZ, LGALS12, KCNK2, GREB1, NMNAT2, CTHRC1, CD2, PRR15L, DNAH10, ADCY6, FABP6, ATP5MK, FCN1, FBXO32, PREX1, GGT6, GP9, CDH6, NPB, COMTD1, RETN, TENM3, MARCHF3, DLGAP5, ANGPTL8, FAM81A, SERPINE1, WNT8B, SERINC2, MEST, LDB3, CYP46A1, XIRP1, NELL2, SNRNP25, KIF22, MMD, ATL2, CLIC3, CSF2RB, OTP, TNNC1, COL11A1, ART3, PILRA, MSC, IL6, SPON1, SLC13A3, PEBP4, PCSK5, SPTBN4, IL27, SRPK3, MDH1, RYR1, NWD1, ZBP1, CS, TIMM23, DLX3, ATP2A1, SMIM33, MCUB, MT2A, PRAF2, CIT, RNF122, CES2, KCNK13, FERMT3, ACADS, SYCP3, SLC45A2, TXN2, F5, PGAM2, AMPD1, PBK, NPL, BFSP2, EAF2, CENPE, BICDL1, HSPB2, LRRC8E, CORO1A, YDJC, CYRIB, ADORA1, JUNB, RHOD, BCAP31, TPM2, CCR5, CCDC88B, CHPT1, NFU1, AGFG2, ARAP2, FOLR2, CXCL5, C6, MIF, GPT2, SLC15A3, MECR, RASAL3, MELTF, KLF17, TMIGD3, TTC9, IVNS1ABP, NQO1, LCP1, IL1A, SLC9A5, FUT7, PKM, SLAMF8, CLEC4A, KIF11, NTNG1, DOK7, ATP5F1A, KCNC1, GPR153, MCHR1, GAL3ST4, PNPO, SOBP, MST1, STAB1, PDE4B, CA13, PLEKHG7, CNKSR1, PHGDH, RRM2, SLC17A9, CACNA1C, ACSS3, NLRC4, FRMPD3, HTRA4, RTL1, PLEKHA8, ELF5, RTN3, PTP4A3, NCF1, MACROD2, KLHL32, PCDH7, IDH1, FLT3, FOLR3, NFATC2, FAM167B, CRTAM, PLAAT1, MAP3K9, PKD2L1, SLC1A7, ABCA2, CENPU, ITGA5, ACTN3, RBP4, KIF15, NRTN, EEPD1, GLYCTK, CDH13, B4GALNT1, SLC37A2, LACTB2, PMCH, UQCR11, KCNH1, DNAJC19, CHRDL2, MADCAM1, ARHGAP4, XCR1, SDHA, PROSER2, EOMES, TLR8, TMEM45A, CENPA, AKAP4, ELOVL3, IL10RA, LRRC23, DIRAS3, CCBE1, TNNC2, DNAH9, BST1, MSR1, MELK, NAPA, SCEL, DCXR, CLDN10, EPHX2, HMCN1, DLAT, CAV3, TRDN, IRX6, KDSR, EPOP, LMTK3, PKD1L2, NTM, FOXP3, FAM174B, AHR, PTGDS, GRAMD2A, SUSD4, GSS, SHISA2, TMEM229B, LRRC2, BMP1, PADI1, LEP, NUPR2, AEBP1, LSS, DEPDC1, SPI1, SFXN2, ITM2C, SCN4A, ENO2, AVIL, FLT4, PDHA1, CTH, MGLL, SELENOV, DNA2, KLHL40, GSTA2, DBI, ATP5MF, SBDS, AQP7, ASB15, CKS2, ACER3, BCL2L11, GSTM3, NFATC4, DHRS9, PTH1R, GATB, CKAP4, MZB1, KCNH3, INSIG1, PROX1, NKAIN1, SCG5, MID1IP1, MARCO, CA3, BSG, CCN4, DHX34, GALNT9, KLHL41, CDC25B, REX1BD, PRXL2A, TNFSF18, BMPER, KRT9, MMP14, COX6A2, SPATC1, DSP, ACSS2, MAL2, GJA1, KRT3, CFAP100, FAIM2, TOMM5, SYNPR, PTPN18, C4A, MN1, OASL, TRIB1, MAP4K1, DPT, PPARG, POU2AF1, ADAM8, SPATA16, PFKFB1, ACKR4, MT-ND4, CYP4B1, TECTB, TMEM59L, MTHFD2L, NRXN1, MYLK2, INPP5D, RRAD, ESPN, NCAPG, NDUFA5, NDUFA10, ITGB2, PIPOX, DYNLT4, ISOC1, FAP, ZNF75D, TRIM45, ABAT, SPC24, TMEM158, CD300A, LMOD2, RAI2, RGN, FAM184A, GALR1, GGT5, DERL3, RHBDL2, EVI2B, SIT1, DMKN, CEP85, PANX2, MOGAT2, CDCP1, AP3M2, H2BC12, RAMP1, RIPOR3, TTLL9, VDR, SYNM, NOS1, DSEL, MAP7, ACO2, TMT1A, GPI, UHRF1, PANK1, SC5D, C1QA, PRG4, BTG2, CRYBG1, ELFN1, BMP4, PROB1, GPR39, ACOX2, SRM, PLIN4, PALM3, CISD1, PVALB, CXCL8, IQGAP3, DDHD2, PTAFR, TMEM119, TKTL2, NSDHL, OPN1LW, ALK, TP73, FCER1G, MMP19, ADAM12, CDH26, CHRND, PPP1R1B, CELSR1, TPRG1, FRK, C1R, MGAT3, KCNMB2, SPRED3, TECR, OBSCN, CCNJL, ALPL, TTYH2, TRIM72, AREG, VSIG1, LYZL1, NDUFB6, NSG2, SRD5A1, CDH1, KIF4A, KCTD19, MXRA8, LIPM, OBSL1
